Gene lists read by software from the paper's tables and supplementary files (Rummagene). Names were converted to human gene symbols, whatever the organism studied; row order is not kept.

Genes (82): PARK7, RYR2, PPP2R2A, TUBA1B, UNG, PTPN11, PPIF, DAXX, DERL1, TUBA4A, TUBA1C, UBE2J2, MYBL2, GPX1, TUBB6, HK2, LMNA, EGFR, HDAC2, HDAC4, CCL20, PSMC3, FANCG, ITPR1, H2AX, WNT7A, COXFA4, SEPTIN11, BIRC5, ANAPC5, POLE3, CLOCK, ORAI1, NXT1, MYH10, ANAPC4, POLR2A, SRSF3, POLR3K, DDX39B, GRM3, POLE, BACE2, SLC12A2, KRT10, NOS1, CHEK1, BCL2, SNCA, SOCS2, FANCB, POLR2B, NDUFB2, EEA1, PSMD2, MAP2K3, POLD2, ARPC2, VDAC2, THBS1, TELO2, POLE4, GNAQ, ITGA6, PFN1, HTT, HAT1, NFYA, REV3L, POLD3, HRAS, RPA2, ALYREF, SRPK1, SDC1, TNFRSF10D, COX7A2, HBS1L, PPP3CA, GNA11, TUBB4B, ARHGAP10
Column: 41598_2017_19010_MOESM15_ESM.xlsx-ZsG_vs_LN1-Unnamed_99
Caption: and interactions with the extracellular matrix (ECM) than ZsG cells (Supplementary Tables 7A and **7B**)  Supplementary table 7B

Genes (114): IL20RB, SRD5A3, PARD6A, GTF2H2, TFDP2, DBI, ID2, CSNK1G2, MYB, ID4, PLA2G6, TAS2R5, SPHK1, SCD, CDKN1B, CPT2, LAMTOR3, LPAR6, RPS6KB1, SMAD1, FOXO1, LAMA2, PLD2, MAPT, ATP1A1, TLR2, BCL2L11, MAP2K2, ADORA2B, SREBF1, PPP2CA, STAT5B, ATP1B3, ANAPC11, SMAD5, RASSF6, MKNK2, CAMKK2, VDR, RASSF5, PRKX, RGL2, MED24, GLI1, TAF8, PIK3R3, CXCL10, CD82, PLA2G4B, FBXW11, GDF9, CSNK1A1, DVL2, PRKAB2, NKD1, ULK2, CCNH, IL12A, MAGI1, SULT2B1, PRKAG1, CDC26, PLA2G4A, ITGA2, CCND3, CDC23, JUNB, WNT2B, IMPA2, BMP2, ETS2, ACOX2, CCNG1, ADRB2, PPM1D, ACSL1, MAP2K5, CCNB2, FZD5, SLC27A4, SLC2A4, ELOB, HSPB1, AXIN2, ANGPT4, DRD2, CACNG4, VDAC1, GTF2H2C, VEGFA, ACACA, ITGB4, ATF4, DUSP10, TAF9, FRAT2, MAP2K7, CSF1R, THRA, CCNA1, RORC, GTF2IRD1, CBLC, CDK7, TAF4B, FASN, DDB2, ULK3, TP53, CALB1, NKD2, DUSP1, TNFSF11, ADRA1B
Column: 41598_2017_19010_MOESM15_ESM.xlsx-ZsG_vs_LN1-Unnamed_101
Caption: and interactions with the extracellular matrix (ECM) than ZsG cells (Supplementary Tables 7A and **7B**)  Supplementary table 7B

Genes (86): ULK3, ANAPC11, STAT5B, PLA2G4B, WNT2B, THRA, JUNB, PIK3R3, CCNA1, ULK2, CPT2, FRAT2, CCL27, CDC23, LAMTOR3, PRKAG1, DBI, CSF1R, PPP2CA, CXCL10, MAP2K7, CCNB2, ETS2, CBLC, MED24, CXCR1, BCL2L11, RPS6KB1, ELOB, DUSP1, PLA2G4A, TFDP2, VEGFA, MAP2K2, ADORA2B, AXIN2, TP53, CCND3, TRIP10, PARD6A, ID2, CXCL9, TNFSF11, ATF4, FBXW11, FZD5, CSNK1A1, ATP1A1, CDC26, CDK7, HSPB1, PLA2G6, DRD2, SREBF1, ACSL1, ANGPT4, MKNK2, DUSP10, SPHK1, SLC27A4, CACNG4, NKD2, SCD, ACACA, NKD1, BMP2, PRKX, CDKN1B, DVL2, RGL2, FOXO1, RASSF6, CCNH, PLD2, FASN, MAP2K5, PRKAB2, CCL22, RASSF5, MAGI1, ACOX2, MAPT, SMAD1, IMPA2, SLC2A4, ATP1B3
Column: 41598_2017_19010_MOESM15_ESM.xlsx-ZsG_vs_LN1-Unnamed_103
Caption: and interactions with the extracellular matrix (ECM) than ZsG cells (Supplementary Tables 7A and **7B**)  Supplementary table 7B

Genes (109): ACP3, CCNH, ULK2, PLA2G4B, RASSF6, DDB2, ANAPC11, F11R, GSTO2, POLR3D, POLL, SF3A2, MAP2K7, HLA-DOB, CDH4, TXNDC12, ATP1A1, PPP2CA, ELOB, TNFSF11, RBM22, WNT2B, MPG, CDC26, UBE2D2, IMPA2, FOXO1, NKD1, SMAD1, DAPP1, THRA, TP53, GGT6, PIK3R3, VEGFA, ATG4B, CXCL9, RPS6KB1, ANGPT4, MKNK2, BIVM-ERCC5, CD82, CDK7, PARD6A, SLC2A4, ID2, CCNA1, CDC23, AKR7A2, POLR2F, GTF2H2, TDG, PPM1D, DVL2, CCNG1, NECTIN1, CLDN15, CBLC, XAB2, HLA-DPB1, FBXW11, GSTA4, PRPF38A, NLGN4Y, MED24, ZMAT2, CD86, PRKAG1, STAT5B, AXIN2, BMP2, CPSF4, CDKN1B, RAD50, JUNB, ABCA5, PPIE, CCL27, ATP1B3, DFFB, ULK3, CCNB2, XRCC4, BIVM, CCL22, TOP3B, PABPC4L, CXCL10, SNRPD3, CDC40, ATF4, EIF4A3, POLR3E, FZD5, TFDP2, MSH3, PRKAB2, PLA2G4A, ITPA, RNMT, MAP2K2, GTF2H2C, PRKX, MAP2K5, CXCR1, CCND3, GGCT, ERCC8, BCL2L11
Column: 41598_2017_19010_MOESM15_ESM.xlsx-ZsG_vs_LN1-Unnamed_105
Caption: and interactions with the extracellular matrix (ECM) than ZsG cells (Supplementary Tables 7A and **7B**)  Supplementary table 7B

Genes (94): CSF1R, POLR2G, FOXO1, BIVM, ENTPD2, POLR3E, VEGFA, BIVM-ERCC5, ADORA2B, DDB2, DVL2, RASSF6, NME1-NME2, GTF2H2, PPP2CA, CCNH, SCD, AK3, PLD2, CPT2, DRD2, ERCC8, SLC27A4, FBXW11, RGL2, AXIN2, CDC23, HSPB1, ETS2, SLC2A4, ANGPT4, PLA2G6, TFDP2, AK2, ITPA, PARD6A, TP53, STAT5B, MAGI1, DBI, CCNB2, GMPR, PRKX, BMP2, GNPDA1, CBLC, FCSK, CCND3, PLA2G4B, PRKAB2, CDC26, RPS6KB1, ADPRM, ACSL1, PLA2G4A, PRKAG1, GMDS, GALK1, RAD50, DERA, AK4, MAP2K2, XRCC4, POLL, CCNA1, HEXB, SPHK1, SMAD1, GTF2H2C, FZD5, ID2, PIK3R3, ULK2, NUDT5, ULK3, NKD1, CDK7, CTPS2, POLR3D, ACOX2, TKT, CDKN1B, ATIC, MAP2K7, HDDC3, ENTPD3, ANAPC11, NME3, RASSF5, PFAS, WNT2B, BCL2L11, POLR2F, PRUNE1
Column: 41598_2017_19010_MOESM15_ESM.xlsx-ZsG_vs_LN1-Unnamed_107
Caption: and interactions with the extracellular matrix (ECM) than ZsG cells (Supplementary Tables 7A and **7B**)  Supplementary table 7B

Genes (88): SLC5A1, CLDN15, MAP2K7, CDH4, PPP2CA, DCTN4, IL12A, CBLC, PRKX, ADORA2B, PLA2G6, UQCRH, HLA-DPB1, NKD2, SPHK1, IL20RB, MT1F, LAMA2, BMP2, SLC26A6, FBXW11, ALAS1, ADRA1B, CAMKK2, CSF1R, RFNG, TNNT2, MAP2K5, GLI1, CCL22, MT2A, ANGPT4, PLA2G4A, ADRB2, AXIN2, TP53, FRAT2, ATP1B3, COX6C, ELOB, DYNC2H1, TNFSF11, CCND3, WNT2B, HSPB1, HLA-DOB, CDKN1B, NECTIN1, NLGN4Y, FECH, ITGA2, STAT5B, RGL2, ATP1A1, CSNK1G2, MAML3, PRKAB2, UQCRC2, UQCRB, PIK3R3, VEGFA, NKD1, F11R, PLA2G4B, PLD2, DVL2, CSNK1A1, CACNG4, MT1X, ETS2, CCL27, ITGB4, MMAB, VDR, ATF4, RPS6KB1, CXCR1, COX5B, FZD5, CXCL9, JUNB, CD86, COX5A, CXCL10, PRKAG1, MKNK2, RASSF5, MAP2K2
Column: 41598_2017_19010_MOESM15_ESM.xlsx-ZsG_vs_LN1-Unnamed_109
Caption: and interactions with the extracellular matrix (ECM) than ZsG cells (Supplementary Tables 7A and **7B**)  Supplementary table 7B

Genes (254): PLA2G6, ACAP1, EIF3J, PSD4, CDC23, ACOX2, HEXB, F11R, RAB11FIP4, RPL22, IL20RB, ABLIM2, RPS15A, SLC6A11, POGLUT1, B4GALT2, RPS13, RPL35, STAT5B, EXOSC2, B3GNT5, RPL7, VDR, DRD2, MRPL28, DIS3L, DNASE2, CHMP4C, SMAD1, POLR2G, VDAC1, NLRX1, PRKX, CCNB2, PRPF38A, GGA3, WNT2B, ALDH1B1, ARPC1A, FAU, POLR3D, ACSS2, PIGF, CERS4, NECTIN1, RPS21, CRB3, RPL37A, FRAT2, LPAR6, GPLD1, MRPS5, ITGA2, PIK3R3, CD86, ATF4, RPL12, ID2, B3GNT4, LPCAT1, SLC27A4, SLC1A5, DPAGT1, EIF4A3, POLR2F, EIF4A2, PAFAH1B1, FUT3, PPT2, SKIC3, SEC31B, HSPB1, USE1, SCD, B4GALT5, AXIN2, ALDH3A2, ITGB4, SRP68, DUSP1, ERCC8, RPS12, DYNC2H1, EXOSC5, NKD1, CCNA1, PLA2G4B, RPL5, PPP1R1B, EXOSC1, PPIE, MDH2, ETS2, MRPS18C, FOXO1, RSL24D1, GTF2IRD1, ASIC1, UBE2D2, RFNG, MRPL15, RPS3, MED24, GM2A, MOGS, RPL11, PLA2G4A, ATP1B3, ANAPC11, DMBT1, SF3A2, EIF2B5, RASSF5, DCTN4, GALNT14, AP1S1, NLGN4Y, RPL4, FZD5, NKD2, FBXW11, PSAPL1, CCL27, HYAL1, MRPL22, BAG1, CST3, COL21A1, PABPC4L, MAP2K5, CSF1R, TLR2, AP1M2, CCND3, RPS23, PPT1, SEMA3G, SMAD5, MRPL21, PLPP2, ATP1A1, RBM22, GALNT13, ADRB2, NARS1, MKNK2, RPL38, MAP2K2, VEGFA, ARHGEF6, SMPD3, TAS2R5, RPL32, RARS1, SEMA5B, THRA, B4GALT4, ELOB, ACACA, ACSL1, RPS2, DVL2, ID4, GAA, ST3GAL4, SRP19, ADORA2B, BMP2, CDC26, JUNB, MRPL19, RPL22L1, BTG2, SPHK1, RPS9, LDLRAP1, CXCL9, PARD6A, MTREX, AARS1, CYP4X1, MYH3, TP53, SLC1A3, RPL19, RPP25L, ABLIM3, DDB2, CXCL10, TNFSF9, PHAX, CALB1, RPL17, PREB, NAGPA, CXCR1, CDC40, PAN2, HLA-DPB1, PLD2, STX8, C2orf15, RPL18A, RPL35A, SEC11C, SIL1, MRPS11, ALOX15B, CCL22, SPIRE1, SEMA3E, ALOX12, HLA-DOB, TNFSF11, DBI, GRHPR, CNOT8, RPS6KB1, RPL30, CPT2, ALG3, EPHA1, SLC36A1, SAR1B, PPP2CA, POLR3E, IMMP2L, RPS8, XPOT, ANGPT4, ZMAT2, CSNK1A1, LAMA2, CDKN1B, CLNS1A, MAP2K7, CBLC, EXOSC7, IL12A, RPS18, MTFMT, XAB2, EPHA6, RAB11FIP1, CDH4, CLDN15, ADRA1B, THBD, MAGI1, SNRPD3, RPS25, BAK1, RPL37, NECTIN4
Column: 41598_2017_19010_MOESM15_ESM.xlsx-ZsG_vs_LN1-Unnamed_111
Caption: and interactions with the extracellular matrix (ECM) than ZsG cells (Supplementary Tables 7A and **7B**)  Supplementary table 7B

Genes (297): SOD1, MRPL15, PLD2, RPS25, NDUFV2, RPL12, MTHFD2L, ST3GAL4, RETSAT, PRUNE1, GALNT14, DHRS9, USE1, SETDB2, CERS4, GMDS, ACLY, FECH, MMAB, HSD17B4, PEX11B, MRPS18C, RPL22L1, MMACHC, ADRB2, ITGB4, PIGF, SPHK1, STX8, MYB, CBLC, MAP2K2, ACADSB, SLC4A5, PLPP2, SRD5A3, NUDT5, HYAL3, AASDHPPT, MDH2, AK2, RAB27B, ADORA2B, NAGPA, FZD5, NDUFA8, TRIP10, DBT, OXSM, COL21A1, POGLUT1, GM2A, PPM1D, ESD, RPL30, TRIT1, KCNJ11, HYAL1, GGCT, MAT2B, ENTPD2, PCYT2, RPL7, TKT, GPLD1, MRI1, TAF4B, GTF2IRD1, HSD3B7, PEX6, PLA2G4B, MKNK2, LYPLA2, SULT2B1, MOGS, RDH16, AP1S1, SUCLA2, ECI1, HIBCH, TAF8, LAMTOR3, TRMU, LIPG, CST3, ACOX2, GALNT13, RPS15A, RPS6KB1, LPCAT1, GAPDHS, ELOVL7, FAU, CACNG4, ITGA2, GAA, DMBT1, RDH10, TP53, B3GNT4, FASN, PPCDC, ENTPD3, NDUFA6, RPS9, THRA, DBI, GSTA4, PIK3R3, ADRA1B, CCNG1, ATP1A1, VDAC1, RFNG, SLC25A17, MCCC1, RGL2, SUCLG1, POLR3E, PFAS, MVD, NDUFB5, COX6C, CD82, HS6ST1, ALOX12, B4GALT2, GRHPR, CAMKK2, C2orf15, UQCRB, RPS18, SCD, PPA1, RPL18A, POLR3D, RPS3, DUSP1, NME3, SLC36A1, MRPL28, MRPS5, ALG3, PTGES2, TLR2, ALAS1, HEXB, PGS1, MTHFD2, RPS13, ALOX15B, NDUFA10, SAT1, RSL24D1, ITPA, B3GAT3, RPL35A, NME1-NME2, COX5A, RPL37, COQ5, SORD, CSF1R, DPAGT1, HSPB1, POLR2G, GGT6, GNPDA1, CCNA1, RASSF5, DERA, RPS8, B4GALT5, IDH3B, CCND3, CYP39A1, RPL22, ACSL1, NDUFC1, SLC5A1, AGPAT3, TPK1, RPL32, CDKN1B, COX5B, FOXO1, MBOAT1, VEGFA, AK4, ACACA, PRKAG1, TXNDC12, ALDH1B1, CCNB2, MAPT, PPT2, RPL35, DECR2, RPS21, BCL2L11, MED24, SLC2A4, AP1M2, MRPL21, ACP3, PRDX6, TAF9, DDB2, PLA2G6, ANGPT4, RPL38, FUT3, ATP5F1A, MTFMT, PNPLA3, STAT5B, HDDC3, IMPA2, MRPL19, CDK7, UQCRH, SLC27A4, ACSS2, B3GNT5, HOGA1, RPL37A, SLC12A7, GALK1, SLC1A5, ALDH3A2, RPL5, MAP2K5, PAFAH1B1, SMPD3, GSTO2, ULK2, CSAD, RPL4, CTPS2, RPL17, AFMID, LPIN1, GGA3, ADPRM, RPS23, SREBF1, LAMA2, ULK3, DNASE2, PSAPL1, RPL19, RPL11, PRKX, PRKAB2, RPS2, CCNH, BPGM, NDUFB4, UQCRC2, ATF4, POLR2F, ELOB, PCCA, PLA2G4A, B4GALT4, MAP2K7, RPS12, ATIC, NFS1, MRPL22, ISYNA1, FDPS, WNT2B, RAB3D, ATP5PD, FCSK, ALDH1L2, MRPS11, DUSP10, SDHB, GTF2H2C, ETS2, ATP5F1E, NAGS, PPT1, ATP1B3, GMPR, POLG2, AMACR, CMBL, CPT2, DVL2, PEX11G, AK3, LPAR6, GTF2H2, PPP2CA
Column: 41598_2017_19010_MOESM15_ESM.xlsx-ZsG_vs_LN1-Unnamed_113
Caption: and interactions with the extracellular matrix (ECM) than ZsG cells (Supplementary Tables 7A and **7B**)  Supplementary table 7B

Genes (150): MAP2K7, RIOK2, RPL37, NLGN4Y, MRPS5, UTP4, RPL30, PLA2G6, NOP10, STAT5B, IMMP2L, FZD5, CAMKK2, DYNC2H1, CCL27, POLR3E, RPS21, RPS2, RPS3, CXCL9, SRP68, DDB2, TLR2, MARCO, RPS9, MICB, CCL22, PLPP2, ERCC8, CXCR1, RPL5, TNFSF11, ID2, RPL18A, CHMP4C, THBD, RPL11, BMP2, RPL22, RFXANK, COLEC11, MED24, CDH4, RPL37A, CBLC, AXIN2, PLD2, SEC11C, THRA, FAU, RAB11FIP4, RPL12, PARD6A, RPS18, MRPL28, RAB11FIP1, ATP1B3, POLR2F, RPS23, TP53, CDC23, FOXO1, MAP2K2, IL12A, RPL17, GNL3, CLDN15, LAMA2, SLC2A4, VEGFA, UTP6, RPL32, CDC26, WNT2B, ATP1A1, ULK3, RPL7, PLA2G4A, ARPC1A, RPL35, RPL38, ULK2, ATF4, HLA-DPB1, TBL3, RPL22L1, HLA-DOB, RPS6KB1, RSL24D1, IMPA2, ACSL1, IL20RB, NLRX1, ELOB, SRP19, UBE2D2, CD9, RASSF5, RPS12, SMAD1, PPP2CA, C2orf15, NOP56, RASSF6, POLR3D, DAPP1, DFFB, PRKAG1, TNFSF9, F11R, RPS13, RPL35A, PRKX, ANAPC11, MRPL19, RPL19, CCND3, RPP25L, NECTIN1, CSF1R, MRPL15, PRKAB2, MRPS18C, NHP2, ATG4B, RPS25, PLA2G4B, CD86, FBXW11, PIK3R3, ADRB2, JUNB, MRPL21, TAF9, LDLRAP1, NKD1, MDN1, RPS15A, MRPS11, DVL2, ACAP1, RPS8, NFYB, ITGB4, CXCL10, SPHK1, MRPL22, PSD4, RPL4, ITGA2
Column: 41598_2017_19010_MOESM15_ESM.xlsx-ZsG_vs_LN1-Unnamed_115
Caption: and interactions with the extracellular matrix (ECM) than ZsG cells (Supplementary Tables 7A and **7B**)  Supplementary table 7B

Genes (47): BAK1, LAMA2, ELOB, CCNA1, FZD5, GTF2H2C, GTF2H2, STAT5B, ATF4, CCNG1, BMP2, TP53, ZBTB16, MAP2K2, GSTA4, CDKN1B, GSTO2, FOXO1, RPS6KB1, CBLC, VEGFA, PIK3R3, DVL2, SMAD1, RASSF5, HDAC5, PRKX, COL21A1, CKS2, CD86, MSH3, AXIN2, SOX4, ST14, DNAJA3, GLI1, TRAF4, ARHGEF6, CCND3, BCL2L11, TLR2, ID2, ITGA2, CSF1R, ETV4, WNT2B, BCR
Column: 41598_2017_19010_MOESM15_ESM.xlsx-ZsG_vs_LN1-Unnamed_117
Caption: and interactions with the extracellular matrix (ECM) than ZsG cells (Supplementary Tables 7A and **7B**)  Supplementary table 7B

Genes (114): POLI, NFYB, TLR2, PTPRN2, HLA-DOB, NDUFA10, COX5B, MAP2K7, NDUFV2, PRKAB2, CCNA1, GPS2, SLC2A4, PPP1R1B, ITGB4, UQCRC2, PRKAG1, PLA2G4A, FZD5, SREBF1, PLA2G4B, TNNT2, SAR1B, NDUFC1, ADORA2B, CRTC1, SDHB, VEGFA, BCL2L11, MYB, ATF4, SPHK1, DRD2, SEPTIN8, POLR2G, POLR3D, HLA-DPB1, TOP3B, ITGA2, STAT5B, F11R, TAF4B, POLR2F, SNRPD3, ANAPC11, CXCL10, ATF3, IL12A, UQCRH, FDPS, TOMM40L, RFXANK, MAPT, NECTIN1, CCND3, DDB2, VDAC1, PPP2CA, DYNC2H1, UBE2D2, FBXW11, RORC, GTF2IRD1, HSPB1, ARPC1A, NDUFA8, CCNB2, NDUFA6, CPSF4, CD86, CLDN15, NAE1, DVL2, NDUFB4, PTPRZ1, ETS2, PRKX, KCNJ11, PIK3R3, SOD1, LAMA2, NLRX1, PALB2, POLR3E, DCTN4, COX5A, HBA1, TNFSF11, VDR, CDC26, COX6C, CDKN1B, EPX, ATP5F1E, MAP2K2, CXCR1, CACNG4, BHLHA15, AKAP8L, NDUFB5, DSC2, CDC23, TP53, ENTPD3, ATP5F1A, CXADR, HDAC5, KLC4, WNT2B, ATP5PD, UQCRB, CAMKK2, FAN1, CBLC
Column: 41598_2017_19010_MOESM15_ESM.xlsx-ZsG_vs_LN1-Unnamed_119
Caption: and interactions with the extracellular matrix (ECM) than ZsG cells (Supplementary Tables 7A and **7B**)  Supplementary table 7B

Genes (302): MAP4K2, PPP2R5B, CDC45, LAMA3, AP2S1, FN1, CREB3L2, TGFB1, PFKFB3, CBL, PPM1B, MCM5, GTF2F2, PTGER3, IL23A, STAG3, HHIP, CDC42, MYLK4, RHOA, INPP4B, SESN3, PPP2R3A, SMURF1, JAK3, HDAC1, AGRN, RRAGD, LIPE, ILK, NGF, ITGA3, RALB, SMC1A, PIK3CD, NFKB2, ATP2A2, WEE1, IMPA1, TNFRSF1A, ACTB, TAB2, LAMC1, MAGI3, MAPKAPK2, IRAK4, MET, LCK, BMPR1B, SLC8A1, ROCK2, PIP4K2C, FGF5, TAF6, MED12, ABL2, CSF2, TBXA2R, PPP2CB, CRKL, PIK3C2A, CAT, CACNA1S, CPEB1, MAP4K4, CARD11, STAM2, SOCS5, PRLR, CLTCL1, AP2A1, MOB1B, CACNA1C, CTNNB1, PIP5K1A, PDGFA, ITPR2, MAP3K11, RELA, ACVR1, STRADB, PFN4, PAK4, ALDOA, CD44, CACNA1B, AR, RAP1A, PPP3R1, CUL2, SIN3A, THRB, CXCL12, STAT2, TRADD, CACNA2D3, MAPK7, YWHAB, IL1R2, DGKI, OXTR, MAPK8IP3, STK36, VASP, CACNB4, PI4KA, BCL10, DLG1, FZD2, MAP3K12, HTR2C, GUCY1A2, MAPK8IP2, PTCH1, SNAI2, CD38, PTK2, RCAN2, IFNAR2, PLCB3, BAX, TAF1L, DLG2, PRKAA1, MAPK8IP1, RB1, LYN, NOG, NRAS, PDGFB, WNT9A, AKT1S1, STX2, LAMC2, STX3, STAM, LAMB3, INPPL1, NAPA, BIRC2, NCOA2, TAF10, XIAP, VANGL1, LEF1, LHB, RIPK1, TRAF2, SENP2, IFNGR2, VAV2, ATP6V1H, FBXO43, SPRED1, WNT7B, SIPA1L3, CXCL3, RAB5A, SLC27A1, PAK2, EGLN1, IFNAR1, ATG12, CDC14B, SMO, SYNJ2, SYNJ1, PLCG1, PLCD3, PXN, STAG2, CDS2, SMC1B, IL13RA2, SOCS1, JAK1, RASAL2, WNT3A, ITGA2B, BHLHE41, ATP6V0C, MOB1A, CLTA, TNNC2, YWHAH, TAOK1, IKBKG, WNT5B, ATF2, SMAD7, VEGFC, TBK1, GYS2, PKN2, PRKCA, PIP4K2B, PIK3CA, ELK1, FGFR2, PDGFC, COL11A1, CDK6, SGO1, PPP2R1A, SMURF2, MGLL, AKT2, LPAR4, MAPK14, BMPR2, ACVR1C, TRAF6, PPP2R2C, CCN2, RAP1B, ATP2B1, RAB23, CCND1, PIP4K2A, MAD1L1, ATP6V0D2, PDK1, GNAL, TAF15, GNAS, TAF9B, TSC2, FZD1, NTF3, CLCF1, MAP3K2, AMOT, CDC27, GNB4, TP53BP2, SCP2, CSNK1G1, RAB5B, FOSL1, WNT6, PRKAG2, STIM1, COL27A1, GNAI2, FBXL3, GTSE1, PPP3CB, CLTC, GNG10, NSF, ETS1, SNAP25, CXCL2, TCF7L2, TAOK2, IGF1R, SLC16A10, FLNA, ITGB1, MECOM, TNF, HSP90B1, RPS6KA3, PRKACB, COL4A6, TAF13, RAPGEF1, RAC1, ITGAV, DUSP8, LATS2, SLC16A2, LEPR, MED13L, IRAK1, CREB1, SMC3, BRAF, CSF3, TEAD1, RASA2, E2F1, TCF7L1, ATM, RRAGC, GNA12, BPNT2, TGFBR2, NF1, HBEGF, FZD8, CDC16, DUSP9, IL1B, RGL1, RICTOR, STAT6, MAP2K1, PLCD1, NFATC2, STK4, EGLN2
Column: 41598_2017_19010_MOESM15_ESM.xlsx-ZsG_vs_LN1-Unnamed_121
Caption: and interactions with the extracellular matrix (ECM) than ZsG cells (Supplementary Tables 7A and **7B**)  Supplementary table 7B

Genes (231): PFN4, PIP4K2A, RAB5A, SOCS5, MECOM, WNT6, PAK4, NFKB2, RALB, BPNT2, PDGFC, NF1, CACNB4, STK4, PPP2R2C, ETS1, SYNJ1, MAPK7, CDC42, IL1B, RAP1A, MED12, PDK1, RHOA, STAT2, SLC27A1, TRAF6, LCK, ITGA2B, HSP90B1, PPP3R1, FZD1, CAT, TAOK1, YWHAB, WNT3A, LATS2, SNAI2, PI4KA, TNFRSF1A, PXN, PTK2, PDE3B, TRADD, RELA, ILK, WNT9A, CACNA1S, PPP3CB, LHB, MAPK14, PRLR, NCOA2, MAP2K1, RB1, ACTB, IGF1R, PRKACB, CCR7, SMC1A, SYNJ2, FOSL1, FGF5, EGLN1, VANGL1, RAC1, PIK3CA, FGFR2, GNAS, RASA2, E2F1, TCF7L1, CCND1, VASP, RCAN2, TAB2, ITGAV, EGLN2, PIP4K2B, CARD11, PIP4K2C, TCF7L2, MAP4K2, RHOQ, YWHAH, HDAC1, RRAGD, MAP3K2, VEGFC, CACNA1B, WNT7B, BRAF, SOCS1, CUL2, WNT5B, GNB4, DUSP8, WEE1, GNAI2, IFNGR2, AMOT, CXCL3, PIK3C2A, PDGFB, BCL10, DUSP9, FLOT2, NTF3, LYN, IKBKG, PRKCA, CDC45, PRKAA1, SMC3, MAPK8IP1, CDC16, TP53BP2, SENP2, SIPA1L3, MAPK8IP2, ELK1, MAP3K12, CSF2, NFATC2, DLG1, PAK2, CDC27, RAPGEF1, CACNA1C, GRK5, PPP2R1A, XIAP, RAB5B, MOB1B, CBL, SLC16A10, MOB1A, PFKFB3, CACNA2D3, ATM, CREB1, TRAF2, ATG12, TNF, GNA12, RAP1B, TEAD1, ATF2, IL1R2, PRKAG2, TSC2, CDC14B, MAGI3, ALDOA, CXCL2, RRAGC, CDK6, MAP4K4, NGF, FLNA, ABL2, PRKAR1A, FZD8, RIPK1, SMC1B, LIPE, PLCG1, TGFBR2, RGL1, IRAK4, NFKBIB, ROCK2, RICTOR, CREB3L2, GRK3, THRB, VAV2, PIP5K1A, SCP2, PLCD1, HBEGF, MAP3K11, IMPA1, SIN3A, LPAR4, AKT1S1, MAD1L1, BMPR1B, SLC16A2, SMAD7, GYS2, CCN2, TBK1, BMPR2, IRAK1, DGKI, CCL26, MED13L, STAG2, MAPK8IP3, PIK3CD, AKT2, GNG10, RPS6KA3, LEF1, PPM1B, PLCD3, PDGFA, CDS2, PPP2CB, CTNNB1, BIRC2, ITGB1, DLG2, RASAL2, MET, INPPL1, CXCL12, ATP2A2, FZD2, PLCB3, INPP4B, TGFB1, MCM5, MAPKAPK2, TAOK2, CRKL, ITPR2, JAK3, NRAS, NFKBIE
Column: 41598_2017_19010_MOESM15_ESM.xlsx-ZsG_vs_LN1-Unnamed_123
Caption: and interactions with the extracellular matrix (ECM) than ZsG cells (Supplementary Tables 7A and **7B**)  Supplementary table 7B

Genes (260): MED13L, ATM, NCOA2, CUL2, SMC1B, MSH2, MAD1L1, PLCB3, TP53BP2, SDC2, MOB1A, VAV2, XIAP, CDC14B, TBK1, PIP4K2C, SESN3, MAP2K1, RAPGEF1, SMG5, GNB4, SRSF2, THRB, MAVS, MAOA, TRIP12, CRKL, EGLN1, SYNJ1, BMPR2, BRAF, RPA3, SMURF1, ATP2A2, UBE2W, CDH15, LCK, PIP5K1A, VEGFC, CDS2, POLM, MAPK14, IRAK1, IGF1R, FZD2, NFKBIB, CREB3L2, WWP1, RIPK1, SF3B4, RHOA, HLA-DQB1, PABPC5, NFKB2, RAP1A, CCND1, CXCL12, GLG1, CARD9, KLHL9, PAK2, CARD11, TNFRSF1A, APEX2, TRAF2, DGKI, SNRNP27, NGF, PI4KA, POLD1, SMAD7, DET1, TCF7L2, PDK1, IL1RAP, STK4, SMC3, RPS6KA3, CDK6, BCL10, ACTB, CAPN2, HERC3, PRPF31, FRS2, INPP4B, PIP4K2A, SOCS1, SYNJ2, PPP2R5B, SOCS5, RB1, TSC2, CCR7, LATS2, GNAI2, ERCC5, SNAI2, CETN2, XRCC1, RELA, IRAK4, UBA2, NOD1, ITPR2, EGLN2, STAT2, WNT9A, TRIM37, FZD8, PLCG1, TRADD, BAX, LIG1, SRSF9, RFK, DLG2, TCF7L1, NTNG2, MCM5, CDH2, CCN2, IL1B, PRKACB, ATG7, ATF2, ROCK2, UBE2Q2, SF3B1, ERBIN, CAT, PRKCA, NLRP3, GNG10, GTSE1, PAK4, ITGAV, HDAC1, PPP2R1A, HSP90B1, GRK3, TNF, UBA6, PRKAR1A, AMOT, HNRNPU, ATG12, NTF3, TGFB1, CDC16, AKT2, LEF1, SAE1, CBL, AQR, FMO4, CD72, NFATC2, WNT6, POLR2L, SMURF2, RAC1, PPP3CB, BMPR1B, CSTF2, CDC27, CDC45, RRM1, NLGN2, CXCL2, CTNNB1, LHB, PVR, STAG2, UPF3B, CXCL3, JAM3, TAB2, BIRC2, PPP2R3A, PIK3CA, U2AF2, IRF3, TGFBR2, DLG1, CREB1, SMC1A, TRAF6, PCBP1, BPNT2, ITGB1, RAP1B, PRLR, SLC16A10, KIDINS220, IFNGR2, PTK2, ATG5, CSF2, MAPK7, NCBP1, GPX8, HERC4, YWHAH, SLC16A2, SRSF1, UBE2A, WNT5B, ABCC9, NECTIN3, INPPL1, PPP2R2C, NRAS, UBA1, GRK5, UBE2Z, GUSB, ERCC1, MED12, DCLRE1C, PIP4K2B, MAPKAPK2, SIN3A, SYMPK, PRPF3, IMPA1, WNT3A, LAP3, WNT7B, YWHAB, LYN, CCL26, WEE1, TEAD1, RHOBTB1, PPP3R1, ABCA7, PXN, PLCD3, FZD1, PIK3C2A, PRKAG2, LIG4, NEDD4L, MOB1B, NEGR1, ALDOA, E2F1, CDC42, IKBKG, PRKAA1, JAK3, PFKFB3, DHDH, NFKBIE, RCAN2, PPP2CB, PLCD1, ATG4A, PIK3CD
Column: 41598_2017_19010_MOESM15_ESM.xlsx-ZsG_vs_LN1-Unnamed_125
Caption: and interactions with the extracellular matrix (ECM) than ZsG cells (Supplementary Tables 7A and **7B**)  Supplementary table 7B

Genes (246): PRKCA, ALG11, CAT, LATS2, VASP, CHSY1, FZD8, TEAD1, B4GALT7, CDC45, LAP3, CDC16, GNAI2, PAK2, MAOA, TALDO1, CDC14B, PRKAG2, MGAT4B, PDGFC, IKBKG, WNT5B, LPAR4, TGFBR2, NF1, MAN1A2, PRKACB, MGLL, ITGA2B, ELK1, PAK4, PPP2CB, SGO1, ATG12, TP53BP2, FGFR2, DOLK, VEGFC, POLR2L, RPA3, SDSL, PDGFB, PGM1, RPS6KA3, RASAL2, TYRP1, VAV2, RB1, UGP2, ATP6V0D2, PI4KA, BIRC2, NGF, DCK, PLCD3, PLA2G7, PPP3R1, ERCC1, ITPR2, RRM1, GALE, RHOA, CDC42, PPP3CB, TCF7L2, RAC1, CBL, ATM, ALDOA, BPNT2, CYB5R3, AR, ALG12, BMPR2, BTD, ATP6V1H, FZD1, GALNT4, SMC3, SIPA1L3, ALDH18A1, ACO1, RRAGD, C1GALT1, NAGK, MAGI3, GUSB, LEF1, RAB5B, ST3GAL6, AKT2, CANT1, ENTPD4, CETN2, GALNT1, PIGT, MAD1L1, CRKL, NME7, WEE1, PTK2, PIP5K1A, MAP2K1, LIG4, EXT2, GAMT, B3GALT1, GAD1, ST6GALNAC5, E2F1, GNB4, COX6B1, GUCY1A2, WNT3A, CDC27, TCF7L1, CPEB1, SMC1A, STT3B, STK4, GANAB, MGAT1, SMAD7, PNPLA2, FBXO43, HBEGF, MGAT5B, SLC27A1, AK5, YWHAH, GALNT7, DEGS1, CMPK1, DCLRE1C, CTNNB1, HDAC1, PGM3, DLG1, CHKA, POLM, TUSC3, NRAS, HPSE, PPP2R2C, LDHC, SMC1B, TBK1, NSDHL, SARDH, CDS2, ABL2, HGSNAT, GNAS, SYNJ1, LPIN2, DLG2, MET, MOB1A, B4GALT1, PDE3B, GNS, ADPGK, PIK3C2A, ETS1, PXN, CKM, STAG2, ALDH9A1, LIG1, SCP2, YWHAB, RAPGEF1, CCN2, MOB1B, SNAI2, PPP2R1A, IMPA1, WNT9A, CERS5, PDGFA, FZD2, ST3GAL2, APIP, MCM5, PLCG1, GNG10, NT5E, TSC2, RPN1, PRKAA1, GALNT2, ABAT, AKT1S1, CMAS, MAPK14, GUCY2C, DGKI, RAB5A, RGL1, BMPR1B, PLCD1, GFPT1, PIK3CA, RAP1B, CD38, RASA2, WNT6, CDK6, TGFB1, ATP6V0C, STT3A, RAP1A, MAPKAPK2, RFK, FAH, PFN4, RALB, OGDHL, NDUFA1, AMOT, RELA, RRAGC, PLCB3, MGAT5, NFATC2, BRAF, ACTB, IGF1R, POLD1, B3GALT6, GPAT4, UGDH, TRAK2, TNF, STAG3, UAP1, ITGB1, FGF5, H6PD, CCND1, WNT7B, ILK, ERCC5, PPP2R5B, RICTOR, PIK3CD
Column: 41598_2017_19010_MOESM15_ESM.xlsx-ZsG_vs_LN1-Unnamed_127
Caption: and interactions with the extracellular matrix (ECM) than ZsG cells (Supplementary Tables 7A and **7B**)  Supplementary table 7B

Genes (213): IGF1R, STX3, IL23A, IFNAR1, NTNG2, GUSB, PPP3CB, MAPK7, PRKAG2, GNAI2, NF1, AP2A1, MYL6, ACTB, ARHGEF12, SMO, PPP1R12A, JAM3, STK4, SPRED1, GRK3, ARHGEF1, BRAF, TCF7L2, ATP6V1H, AGRN, CACNA1B, ACTG2, CXCL3, CD38, ROCK2, PLCB3, PRKACB, LAMB3, GRK5, NEDD4L, JAK1, NECTIN3, ETS1, CLCF1, NGF, ABL2, RHOA, IKBKG, RELA, PDGFA, MAPK14, LAMA3, GNA12, PDK1, PPP1R12C, AP2S1, SENP2, DTX2, COX6B1, STK36, STAM2, SLC8A1, CDH2, CSNK1G1, WNT7B, FN1, CDC42, GUCY1A2, PAK2, CTSA, CLTA, CACNA1S, ATP6V0C, ACTC1, RAB5B, WNT5B, PDGFC, CUL2, FGF5, PPP2R2C, TRPM7, ELK1, STAM, ATP2B1, ATP7A, PRKAA1, ALDOA, RASA2, COL4A6, MAML2, LHB, MGLL, PPP3R1, STAT2, PDGFB, TPM3, LEF1, NSF, FGFR2, RALB, VANGL1, NAPA, MAP2K1, PIK3CD, TNFRSF1A, GNB4, ATP6V0D2, CREM, CLTC, NFKBIB, COL11A1, LAMC2, FOSL1, CREB3L2, CCND1, RAP1A, NLGN2, TRADD, ITGA3, CSF2, TAB2, RGL1, RASAL2, PPP2R3A, RAP1B, ITPR2, LYN, PPP2R1A, SOCS5, OXTR, FZD8, TRAF2, WNT9A, PPP2CB, FZD2, EGLN1, PLCG1, IFNGR2, SCN1B, MYLK4, CACNA1C, PRKCA, CCL26, CACNA2D3, ATP2A2, CD44, PTCH1, CXCL12, NEGR1, KCNMA1, CREB1, CDH15, LAMC1, NFATC2, GNAS, FZD1, RAB5A, HLA-DQB1, HDAC1, ITGA2B, STAT6, HHIP, CLTCL1, IL1B, JAK3, CXCL2, NRAS, AGT, PIK3CA, ITGAV, RAB23, CBL, PPP2R5B, DLL3, STX4, MET, PTK2, IFNAR2, MAPKAPK2, COL27A1, VAV2, ADAM17, GNG10, SLC9A6, PXN, ATF2, AKT2, PVR, IL13RA2, STX2, BIRC2, CACNB4, PRLR, TNF, PAK4, TBK1, SNAP25, RIPK1, WNT6, NCOR2, GLG1, CCR7, CTNNB1, EGLN2, CRKL, ITGB1, SDC2, LEPR, ARHGEF11, SOCS1, WNT3A, RAC1, VEGFC, CSF3, PFKFB3, TCF7L1, STEAP2
Column: 41598_2017_19010_MOESM15_ESM.xlsx-ZsG_vs_LN1-Unnamed_129
Caption: and interactions with the extracellular matrix (ECM) than ZsG cells (Supplementary Tables 7A and **7B**)  Supplementary table 7B

Genes (494): HNRNPU, CUL2, PSMD13, EPN1, VANGL1, TWIST1, TUSC3, SHANK2, TGFB1, IRAK1, CD44, ATG5, PPP2R2C, CCND1, AP4B1, SLC8A1, ATM, ATP6V0C, DIAPH3, ASAP1, NSF, ARPC3, COL4A6, B3GLCT, EDEM1, TANK, RAB11FIP5, SLC27A1, MSN, LHB, MAD1L1, CDH2, NLGN2, NPLOC4, PPP3R1, KIF5B, SCP2, MAPK14, LCK, NEDD4L, SOCS5, FGFR2, LAMC1, GNAL, UBE2W, NUP62, LYN, GXYLT2, PAN3, PLOD3, MAN1A2, TCF7L2, CACNA1B, ST6GALNAC6, JAK3, PDK1, NAPA, MGAT4B, STAM, FLNA, SMAP2, IL1R2, SAR1A, PDCD6IP, DNAJC3, EPB41L3, ARHGEF7, P4HB, WWP1, CRKL, WNT9A, UBQLN2, MYLK4, B3GALT1, DDX3X, SIN3A, HSPH1, PXN, VASP, TOB2, IL1RAP, GXYLT1, BTG1, FMR1, SMAD7, PPP2R3A, FZD8, RAPGEF1, WNT7B, WNT3A, TNFRSF1A, STT3B, XPO1, SEMA4F, NCOA2, PIP4K2C, TRADD, GNG10, CHRM4, SNRNP27, ITGB1, NFATC2, ERLEC1, SRSF1, USP8, EHD4, BIRC2, TSC2, STAT6, PTCH1, COL27A1, YKT6, UFD1, ALDH9A1, UBA1, THRB, RET, NOD1, NOG, CACNA1C, AP3M1, UBE2A, CSF2, BTG3, IRAK4, FN1, PIWIL2, AP1G1, IQGAP1, TNFRSF19, NCKAP1, CLN5, PPP1R12A, GNB4, PPP2R5B, SRGAP1, PRKACB, NTNG2, LAMA3, UGGT1, RAP1B, DIS3, MAGI3, LDHC, VCP, ACVR1, JAK1, CDH15, NGF, ABAT, GUCY1A2, RNF185, ARPC5, CTSW, STIM1, ERBIN, RHOBTB1, MBTPS1, RCAN2, FZD2, MYH15, SLC24A1, GNA12, MAVS, SNAP23, CLTC, STAT2, PLXNB3, SLC16A2, ARSG, LEPR, CACNA1S, TOLLIP, RPS6KA3, IL1B, WASF2, CXCL2, C5, PVR, SF3B1, ROCK2, INPPL1, ASAP2, CREB1, EOGT, WNT6, CPEB1, MYL6, MYH9, TBK1, ATP2B1, VEGFC, BCAP31, HPSE, CHMP3, FOSL1, UBE2Q2, EIF4G3, WNT5B, ITPR2, FZD1, CSF3, CAV2, MAPKAPK2, FRS2, BAX, CAPN2, CCL26, TSG101, MEF2A, HGSNAT, DOLK, MAPK7, AQR, PIP4K2A, VCL, IFNAR1, PDGFA, GNAS, LIMK1, TRAF2, CD63, IFNGR2, RPN1, RRBP1, EFNB1, STX3, NEGR1, ACTB, SF3B4, KCNMA1, SEC61G, SMURF2, PRPF31, VAV2, GLA, B4GALT1, IQSEC1, U2AF2, F5, RAB3B, ACAP2, TRIM37, SLC16A10, GCNT2, CXCL3, NFKBIB, RAC1, PPP1R12C, POP4, ITGA2B, PABPC5, RAB5B, GALNT4, VAMP3, ANK1, TRPM8, UPF3B, CCR7, SDC2, FGF5, PPP3CB, VPS37C, HLA-DQB1, PLCD1, CASK, PLCB3, BCL10, ATP6V0D2, SOCS1, NCBP1, TNNC2, LAMC2, CARD9, TRIP12, GUSB, CANX, CDC27, KLHL9, RPS27L, NUP98, DNAJB11, STX2, NFKB2, DNAJB2, ALG11, IGF1R, CLCF1, CTSB, UBA2, RAP1A, POMP, FOLR1, AP1S2, JAM3, AAAS, HSPA5, GANAB, ATF2, SENP2, PLCG1, ST3GAL2, LAMB3, CDC42, IRF3, GRK3, ARHGEF11, TGFBR2, PFKFB3, RELA, PRLR, PROC, SLC12A5, EIF2AK3, LEF1, APP, IL23A, ILK, PLCD3, XIAP, LPAR4, ST6GALNAC5, ARPC1B, PLXNB2, GALNT1, PRKCA, TUBA3C, SMURF1, ITGA3, ST3GAL6, CARD11, MET, AP2S1, TCF7L1, OR52N2, SSH1, PCBP1, ZYX, GNAI2, SCARB2, UBE2Z, PPP2CB, NRAS, NECTIN3, ACAP3, NFKBIE, CREB3L2, PIK3CD, EIF4G2, ELK1, MAP2K1, PTGER3, SRSF2, TNF, NGEF, SMO, IL13RA2, DNAJB12, MAOA, GAD1, TRPA1, TUBB3, C1GALT1, ATP6V1H, CHMP2A, CTSA, PIK3CA, PTGER4, IFNAR2, PFN4, ITGAV, KIDINS220, RIPK1, IKBKG, CHMP4B, CBL, MASP1, PDGFB, NPC1, OXTR, EIF3F, DET1, AP2A1, RAB5A, DOCK1, PPP1R15A, DNAJC1, DNAJC5, SEC62, FES, ACTG2, CLTCL1, PSMC4, MGAT5B, TBXA2R, PPP2R1A, PLXNC1, GALNT2, CD38, ATG12, KIF5C, PAK4, MARCKS, SRSF9, TJP1, EGLN2, ARHGEF1, TRAF6, GEMIN7, STAM2, GLG1, AKT2, RAB11FIP2, PDGFC, ARHGEF12, BET1L, MGAT5, MAP3K2, SNAI2, MAN1A1, SAE1, UBQLN1, SYMPK, PRPF3, POLR2L, AMPH, SNAP29, ARHGAP35, SNAP25, MED13L, STT3A, MGAT1, SEMA3A, PSMD11, MUC7, TUBA1A, UBQLNL, LMO7, PTK2, EHD2, ETS1, ALG12, HTR2C, HSP90B1, AGRN, PSMD1, DIAPH2, ALDOA, SEC31A, PIP4K2B, TXK, RAB22A, NLRP3, TNFRSF12A, EHD1, STX4, CDC16, PIP5K1A, NTF3, HBEGF, CKAP4, BRAF, CLTA, DLG1, RHOA, SPRED1, GNS, CNOT3, FMN2, BMPR2, ENTPD4, HERC3, HDAC1, MED12, ACVR1C, CTNNB1, ATP2A2, PAK2, COL11A1, CFL1, UBA6, GRK5, LAMP1, HERC4, CXCL12, EGLN1, SUMO3, TAB2, PSMD8, TRAK2, PDE3B, GNPTAB, GALNT7, BMPR1B
Column: 41598_2017_19010_MOESM15_ESM.xlsx-ZsG_vs_LN1-Unnamed_131
Caption: and interactions with the extracellular matrix (ECM) than ZsG cells (Supplementary Tables 7A and **7B**)  Supplementary table 7B

Paper: PMC5792437 (part 30 of 66)
